Gene lists read by software from the paper's tables and supplementary files (Rummagene). Names were converted to human gene symbols, whatever the organism studied; row order is not kept.

Genes (7): CD8A, CD2, GZMB, CXCL9, CCL5, CD27, IL7R
Column: DataSheet5.CSV--Test
Caption: Click here for additional data file

Paper: PMC9968929
